Source: Rummagene, which extracts columns of genes from supplementary tables. Genes are given as human symbols even where the study used another organism, and not in the table's order.

Genes (999): FAF1, SMYD3, NME7, SAMSN1, TNFRSF14, SH3BGRL3, MTURN, RANBP17, CAMKMT, CLIC1, KALRN, UBE2H, CHST11, PTEN, ALOX5, CD44, MSI2, CDIN1, GALNT7, PRKDC, ANXA1, ACBD6, CPB1, CAVIN2, ELMO1, RCOR1, MSH3, PDE7B, TMEM50A, MARCHF2, ARHGAP15, PTGS1, GMPR, PAK1, PLAGL1, BCLAF1, HDAC8, SNTB1, PTMS, DAZAP2, GUCY1B1, GRN, BTK, SUPT3H, ANKRD36C, SSH2, CRACD, PIGL, ZNF292, HSH2D, VEGFB, USP15, MED13L, S100A8, MYH9, ADGRE2, RUFY1, CDK6, SLC36A1, PREX1, CARD19, TFDP2, FTO, AFF3, MAP7, P2RY8, KDM6A, ARF1, CERS6, NUP153, PLCL2, PFN1, SMCHD1, JARID2, TET2, CAPZB, MSRA, TENT2, HLTF, KIAA0513, SRPK2, RGS18, IGLL1, GNPTAB, ZNF609, TOP2B, NAV1, DIP2C, RALGAPA2, PKN2, PSMB8, FANCI, SELP, PPP3R1, TARBP1, UQCR11, NTM, TYROBP, RABAC1, ATAD5, PSME1, MLLT10, PNN, ARPC2, ARLN, AKAP19, CA1, CD226, HPGD, GLCCI1, CMA1, SEMA3C, ZYX, HERPUD1, YEATS2, MBOAT7, CLASP1, SLX4IP, PSIP1, ADGRA3, PKP4, CCDC91, VKORC1L1, ZDHHC2, NASP, COXFA4, HSP90AA1, SPNS1, HLA-DQB1, RPS17, EXTL3, CST3, FAM107B, LGALS1, ITGA2B, CEP170, RPS6KC1, TUBA4A, SAMHD1, ANXA5, RAB27B, LYST, CDK19, MAP4K3, YWHAZ, ARPP21, ELOVL7, HELLS, AFF2, ACTN1, LMO4, ANKRD28, DNAH14, SMC6, PPDPF, RPS6, RIC1, MYL12A, RNASEK, MNDA, SEC61G, CALM3, GRB10, KIAA1328, PUM1, ANKRD36, LCN2, PKD2, TPST2, RBL1, DDX5, ADIPOR2, MX1, MYO10, ARID1A, TIMP1, SDCBP, GMDS, ST8SIA1, UCP2, BRAF, TVP23C, R3HDM2, RAB1B, MYCBP2, STOM, KCNQ5, HCST, GNAS, INVS, RYR3, BLTP1, ATRX, ZNF431, GALNT1, ARHGAP5, SH3BP5, RPLP0, SND1, MYO9A, RPS20, CD37, BCR, LAT, GSN, HLA-DPA1, KLF6, EIF1, KAZN, FAM117A, BCKDHB, HLA-B, OSBPL1A, DLC1, EIF1B, ETV6, FRMD4B, EBF1, RPL27A, HMGA2, PTK2, TPST1, FXYD5, IL18R1, PUM3, ANKRD17, STX3, PGRMC1, CDKAL1, UBE2E1, TSEN2, PKM, ANXA4, NAA16, XYLT1, ERC1, ATP8B4, RICTOR, CEP192, PCBP1, CD79B, FKBP8, VTI1A, CKLF, PTPRJ, ARPC3, SPIDR, ARHGEF6, ATAD2, TNFSF10, TIAM1, SYTL2, GRAP2, SELENOK, ST3GAL3, RUNX1, PLPP1, AUH, GRK5, ARFGEF1, CEP57, MAP3K7CL, TAFA2, RBIS, BAZ1A, FNDC3A, UHRF1, YWHAH, TNS1, CFL1, ATP13A3, KLF12, PSAP, RBM33, H2AJ, ACTB, SACK1D, UTRN, SNAP23, TESK2, JMJD1C, TCF4, MARCHF3, PRKAR1A, CHMP2A, EEF2, FAM13A, INTS7, SIGLEC6, MATN1, SEC63, STXBP6, TTLL7, TBC1D5, GPX4, SMC5, PLIN2, TMSB10, ST8SIA6, CORO1C, TLE4, RPS18, SRP14, F13A1, DOCK8, HLA-F, KDM1A, NKAIN2, DBI, PYCARD, NIBAN2, FKBP5, MLLT3, DMTF1, SLC12A6, PDE5A, MEIS2, AP3B1, LITAF, RCSD1, ARHGAP35, RSAD2, AFG2A, UBR5, SERF2, MMS22L, DNTT, PF4, ZNF718, CNST, ZCCHC7, FBXL4, TRAPPC1, FLNA, CCDC92, IFITM2, DOCK10, KMT2A, PRKCQ, TXNIP, ARIH1, RPL15, NF1, RIF1, EXOC4, NFKBIA, MME, JUNB, LYZ, SVOPL, RSRP1, PRDX1, EIF4G3, ATG10, TTC39B, RNF130, SPRED1, CTTN, CD38, S100A11, TAF4B, NFIA, CALN1, BCL11A, TBL1XR1, ARB2A, NEK6, RPRD2, MBP, SCMH1, ATOX1, ATP5F1E, FIS1, PLEK, IER2, ADAMTS3, SLC4A7, PTBP2, ARID1B, ARHGAP6, TUBA1C, SAT1, H2AC8, SAMD9L, SNCA, TNRC18, PAN3, RBM6, DCAF6, ARPC5, MPIG6B, FYB1, TUBA1B, MAML2, ATP11B, SPECC1L, SLC38A1, BCL2L1, ZNF827, TNFAIP8, FOXO1, IFIT3, FAM168A, ALOX5AP, SYTL3, IFI6, MAML3, PICALM, SLC14A1, SLC39A8, BIRC6, MAX, FOXP1, BDP1, PDE4D, PAM, MMD, CDK13, FHIT, IFI30, DIAPH3, ULK4, DNM3, VPS13B, IFI27, DLG1, BTN3A2, TLN1, FER, RPS11, RAD51B, COX17, EPS15, RPL10A, CHST2, TNIK, RGS10, DNAJC6, PTPN6, ARRDC3, GABARAP, TPSAB1, GAB2, WDR43, MCTP1, RPL23, ARGLU1, CCDC171, RPL4, FNBP1, IQGAP2, AHNAK, RNF169, AHR, SINHCAF, EMP3, BEX3, POMP, ELOVL6, S100A10, SPCS1, FCHSD2, NIBAN1, RREB1, UBAP2, R3HDM1, LEF1, VASP, H1-0, PTAFR, AGTRAP, PAX5, COPS9, ACSL4, H2AC6, JUND, DYNLL1, TMSB4X, AKT3, RPS2, SEC62, CRPPA, VAV3, SKAP1, CYBA, C12orf75, STAT1, PLEKHO1, VPREB1, CYSTM1, HS6ST1, ARL6IP5, AFF1, TMEM65, SLC46A3, HEMGN, CCDC88A, CAST, PLCL1, BCL2, LAMTOR1, WDR70, HIBADH, RPL7, NDST2, MAN1A1, HLA-DPB1, VIM, SEC61B, ORC2, EMID1, CSTB, TSPAN4, POU2F1, LMNA, CST7, LMBR1, DOK2, COA1, HBB, LRMDA, PLEKHG1, ITGA4, ZDHHC20, DOCK2, CD63, MSRB3, LGALS3, OAZ1, RNF11, CD151, CD9, PPBP, VPS13A, MYC, NEDD4L, BRCA1, ABO, CNOT6L, ATP5MK, PRRC2B, SARAF, PRSS57, GCNT2, GNG5, CCNG2, STAT5B, PMP22, MTPN, USP10, LYL1, CMTM3, SLC2A13, CYB5R3, FLOT1, APP, AGAP1, EHBP1, LAPTM4A, CHMP5, S100A6, VAT1, DYNLT1, AUTS2, PLCB1, PDE3A, CDK14, PHIP, HMBOX1, RBM26, TNKS, ACER3, PELI2, SRI, SUMF1, TAGLN2, LRRC75A, ARPC1B, PIBF1, BACH2, GTF2I, TEX9, HBA2, MTF2, RAC2, DNAJA1, PSD3, SCLT1, MBD5, ATP9B, COX7B, MITF, ACTG1, HLA-A, NRGN, OST4, LTC4S, LARP1B, HLA-DRB1, DENND6A, BRK1, CENPP, NR2C2, ARHGAP18, FCER1G, LTBP1, SLC18A2, PRG2, FBXL17, FANCL, DIAPH2, ASPH, WDR1, VPREB3, HSPA1A, FUS, CYP7B1, DYM, CUX1, DIP2B, SLC16A7, DAD1, WWOX, ORC4, TTC27, HPGDS, B4GALT6, ATP6V0C, LDLRAD4, HLA-E, ENOSF1, ZFPM2, DACH1, ARID2, RAP1GAP2, ANXA11, ZNF638, CLCN3, IFI44, CTSG, VPS28, IRF7, RALGPS2, RAPGEF6, MDM4, PTH2R, NDUFB1, FRY, POLA1, SQSTM1, ARHGDIB, PAQR5, TAF1D, SLC2A3, HLA-DRA, CCM2, AP1S3, GAS7, ARPC4, DEPTOR, USP25, PIP5K1B, CMTM6, TTLL5, AHSP, RPL31, MRPS18C, IFITM3, MNAT1, CLU, CMTM5, CD48, AKAP12, PALM2AKAP2, MYB, ILK, ZFP91, FAM13B, EXOC6, CPEB4, PDLIM1, PPP1R15A, UBE2S, H2AZ1, IGF1R, TCF12, SHPRH, SLC37A1, CAPG, ABCC1, BACE2, NSMAF, PROS1, ADK, THBS1, CADPS, PLAT, REV3L, BAZ2B, PUM2, HTT, CD99, RFX7, H3-3B, VWA8, MRPL33, ZEB1, ATP5ME, ANKRD26, FKBP1A, PARP9, IGF2BP2, GNG11, DMTN, CD36, ZNF804A, SETD2, EIF3E, ARHGEF3, GP1BB, PRKCA, KIF13A, TIMP3, ZNF43, RNGTT, H2BC11, CHD9, HBA1, PCNX1, AP2S1, RPL17, ZNF521, RGS6, IRF9, BST2, STK26, CLC, KCNQ1, RPS16, ZRANB3, CHRM3, ASAH1, CDK17, ATP6V1F, NBEA, RFX3, PRDX6, SMARCC1, DAPP1, ERN1, VWA5A, MYL6, GPAT3, ITGAM, AP1S2, CEP83, CMSS1, BNIP3L, DGKD, NUBPL, CYFIP2, PDZD8, CTSD, MTAP, FAM110A, TUBA1A, FOXN3, CAP1, EEIG2, UBE2C, GCSAML, MGST3, B2M, NUP98, COTL1, RPS27L, ITM2B, SLFN5, TESC, CD24, IDS, FERMT3, ID2, NDUFAF3, GP9, SPTB, ACOT7, TMOD3, PPP1R18, NCOA2, ZNF385D, TBC1D32, RPS14, ACAP2, PARVB, KRT1, STT3B, TMEM156, PSME2, IMMP2L, CTSB, TMEM154, PDS5A, PSMB9, HTATIP2, ATP2B4, BRI3, MTMR3, GPHN, MYO16, A2M, VCL, TAF15, LIMS1, LY6E, KANSL1, BMAL2, PLA2G4A, SEPTIN6, ATP6V0E1, UBC, CNTLN, GALNT2, CDC42BPA, TPP1, SGK1, LRCH3, SSBP2, HLA-C, FBXL20, BBLN, TSPAN33, RPS8, SVIP, MDN1, ATP6V0B, USP34, H2BC21, HLA-DQA1, COP1, PTPN4, GP1BA, PRKG1, SLCO2B1, HDAC7, RGS13, S100A9, PEPD, MS4A2, TPM4, PDZD2, RNF24, NDUFC2, ISG15, GAB1, AIF1, GNAQ, PHLPP1, PHF14, BBX, NDUFA3, RNF220, STK39, FTH1, PARP8, IKZF2, SNRPN, SLC8A3, CPA3, CDKN2D, ZMYM4, MAPK8, UGGT2, MYO1D, ATP6V1G1, SIK3, CDC14B, LRBA, CD74, MAP4K4, GLUL, RERE, KIT, ARHGAP22, PRIM2, NEDD4, CAPN1, RNF168, COG5, GABARAPL2, SH2B3, NAALADL2, SSR4, NPC2, TYMP, SNX3, STRADA, CNTRL, EIF3A, ZMYND8, BEX4, TGFB1, CDK15, IFI44L, FNDC3B, CRIP1, MAP3K20, ASAP2, CHD6, VRK2, TPSB2, CTSA, EREG, ATXN1, CTSZ, CALM1, SPARC, XAF1, S100A4, H3C10, TUBB4B, MCTP2, TANC2, LUC7L2, H4C8, ACACA, DIS3L2, RPL13A, OSTF1, DTL, SLMAP, RPRD1A, NCOA4, PZP, BRWD1, UTY, STK3, TMBIM6, ACSM3, CA2, RPL23A, RAB32, PLEKHF2, ARID5B, MRPL18, SCAI, GATAD2B, RHEX, FILIP1L, OSBPL3, MTHFD2L, ITPR2, SRBD1, ANGPT2, MT2A, NSMCE2, TTC39C, RBM38, USP9Y, MYO9B, SUB1, ITGB3, HS3ST1, FTL, USP47, BRIP1, GSTO1, PLD1, IBTK, EEF1G, TPR, NICOL1, NECAB1, SOD2, IFI27L2, STAU2, RPL36AL, UBE3A, BNC2, FCN1, ITGB1, PLXNC1, CD52, WRN, ZEB2, HIP1, GUK1, EXOC6B, PHF21A, WDHD1, PBX1, EPS15L1, BMP2K, SENP6, PRKACB, ERG, HNRNPR, TMEM219, KPNB1
Column: 41591_2025_3623_MOESM3_ESM.xlsx-Supplementary_Table4-Unnamed_62

Genes (346): CACUL1, MT-CO2, SSBP3, ARRDC3, GLIPR1, RPS8, BTG1, CNTNAP2, SMURF2, TYROBP, RPL30, MT-ND4L, HMGN2, TRPC4AP, RPS12, KDM2A, RPL27, TSC22D1, ISG15, ARID1A, CD84, MT-ND2, HMGB2, IER2, HBA2, RPS15, VPREB3, COTL1, EIF2AK2, RPL7, TFRC, SNRNP70, P4HB, MTCL2, ORAI2, ST8SIA6, RPL18, CTSG, LIMD2, YBX1, PRDX1, GYPC, SOX4, HOXA9, PDE7A, MED13L, ANXA2, DRAP1, SUPT3H, CENPF, FOSB, NME1, RPL37A, CD38, IFI44L, PDIA4, ITM2C, IRF9, MT-CO3, SUMF1, RPS19, ZCRB1, EIF5A, RPL35A, OSTF1, FOXO1, AIF1, RPL29, IGLL1, AHCYL2, DIP2A, STAT1, CD74, SORL1, CALCOCO2, CREBBP, RPL11, RPL18A, RIGI, MPO, ARPP21, S100A9, RPS15A, SESN3, ITGA4, CAPG, ST3GAL2, DENND1A, TUBA1A, OGA, ELANE, ADAR, SND1, LRRC75A, DGKZ, RPS13, PAPSS1, RPL32, MT-CO1, PTPRC, RAI1, LGALS1, LIAT1, RPL22, MME, AOAH, XPO1, SET, RPS18, LST1, TNRC6A, DNTT, RPSA, NHP2, TRIM22, ARFGEF1, RPS7, CD24, RPL26, CPPED1, HLA-C, PLCG2, MX1, SNRPD2, DDX21, RAB6A, RPS10, LCP2, TMT1A, GNG7, GSE1, MBD5, RPS2, EMP3, RBM3, TXNIP, RPLP1, ARMH1, S100A6, PPP1R9A, ABR, BACH2, RHOH, HLA-DQA1, MYO1F, SAMHD1, UBE2E2, ACAP1, GBF1, S100Z, ATP8B4, RPS27A, RPL38, RPL9, PIP5K1A, NDUFS2, HLA-DPA1, HNRNPA1, NPM1, RPL23A, LRMDA, MYC, HLA-DRA, HSH2D, EEF1B2, AZU1, MLLT3, MGAT5, RPL10, SLC25A5, KMT5B, RPS16, RPL36, RSRP1, MT-ND3, TPT1, NAP1L1, TENT2, ADNP, ATF7IP, LRRFIP2, ACTB, CBR4, MT-ATP6, RPL23, ACTG1, HLA-B, RACK1, IBTK, BASP1, RPL3, NME2, EPSTI1, RPL21, TM9SF2, MT-ND1, RPS6, KLRB1, SLC35F1, WWOX, MIF, H2AC25, IL2RG, C1QTNF4, DUSP1, RPL7A, TUBA4A, RPL17, APRT, RPL12, GRN, PET100, TPM3, CFAP298, TMSB4X, CD96, HLA-E, PEBP1, RPS29, UBC, H3-3B, TRIM5, BZW2, RPL10A, H1-10, NUCKS1, B2M, PARP14, SMIM24, FREM1, FOS, RPS17, RPS3, RPS23, TMBIM6, PDCD4, RPL4, CYBA, RPS27, TYMP, RPL13A, MT-ND5, MT-ND4, SAT1, IFI6, ABL1, RPL14, S100A10, RPS26, EBF1, FCER1G, NFAT5, CD69, RPS24, RPL36A, N4BP2L2, RPL5, COX4I1, NEGR1, HSPA5, RPS3A, RPL37, HNRNPAB, HBD, JARID2, HLA-DQB1, AFF2, SLC25A6, AKAP12, BMP2K, HBB, NIPBL, RPL13, S100A11, DOCK2, PSMD1, UQCRH, CTSD, DDX60, GABARAP, DDX5, RPS11, H4C3, RPS25, TEX14, PTEN, S100A8, XAF1, JCHAIN, RBM5, RPL6, IQGAP1, RPS5, PEAK1, RPS4X, PTMA, RPS20, CDK19, PPP6R2, GOLGA8B, FBL, UQCRB, BAX, MBNL1, SHOC2, ZNF385D, TOMM7, RPL19, TAFA2, EEF1A1, PRTN3, HLA-A, ITCH, H3-3A, RPL27A, RPL24, PARP8, RPL35, LDHB, NACA, LYZ, TIAL1, HLA-DMA, RPL31, KDM5B, IFI44, RPS14, BST2, FAM222B, RPLP2, MNDA, RPL15, RBM6, HMGB1, CD44, PPIA, HLA-DRB1, RPLP0, MT-ATP8, EEF1G, MT-CYB, HBA1, NCOA7, SESN1, ZNF652, SRGN
Column: 41591_2025_3623_MOESM3_ESM.xlsx-Supplementary_Table4-Unnamed_70

Genes (1208): NFATC3, NDUFB11, C12orf75, TRAPPC1, RNF38, STK17B, CD74, KANSL1, AHI1, PIGL, HLA-DQB1, SMAD1, CENPM, ASB3, RIMKLB, PTMA, TMBIM6, PAFAH1B3, SATB1, STK3, SPPL3, LRRK1, REPS1, PAN3, ATE1, IKZF1, SLC60A2, NDUFB5, PPP3CA, HLA-DRA, RAB32, TGFBR2, HECTD4, SEC24B, PPP2R5C, RNASEK, TBL1XR1, SH2D4B, DCK, TYMS, IARS1, DNAJA1, HLA-DPA1, SARAF, TLK2, BLK, SPINK2, KDM4C, LRFN2, TCL1A, GOLGA4, TUBB, S100A9, LAT2, CORO1A, HBA1, MAML2, NCOR1, ACAT2, DHRSX, MAP4K3, CYSLTR1, ZWINT, PIBF1, UBAC2, YWHAB, KIF16B, SHLD2, ADAM10, ARF5, DOK3, SMARCC1, MAP4K4, EIF4B, B2M, ITGA4, H3-3A, CYTH4, MTAP, BTBD9, NACA, MAPKAP1, SDF2L1, EIF6, PCBD2, GSTP1, ISG15, EEA1, XPO4, MT-ATP6, AFG2A, UFC1, CMTM8, ITGB7, ARPC5, ID3, PSMB9, QRSL1, LDLRAD4, ATP5ME, IL2RG, CSGALNACT1, DUT, LARP4B, IMMP2L, UBE3A, DYNC2I1, ANXA1, HMGB1, CDYL, FOXK2, ANP32E, SLC16A7, BASP1, SENP6, CAB39, CCDC91, ARFGEF2, MDM2, SPI1, SETX, BAZ1A, PSMB10, MX1, COX6B1, RNH1, MGAT5, H2AZ2, BACC1, LY6E, CCNDBP1, HMGN1, FOXK1, ZCCHC7, PTPRC, PAXX, GSAP, ZEB1, PRKCH, LRRC75A, CDK14, ATP9B, ADARB2, VPS13C, GPR183, DICER1, DENND4A, SPCS1, ARL4C, FAT3, ARPC2, MYL6, MPRIP, CAP1, PRKCE, LSP1, HINT1, ASCC3, RPS27, FOS, PPDPF, TMT1A, CHCHD3, SHOC2, UIMC1, TSPAN9, MDN1, TMA7, PAK1, JPT1, MSI2, COP1, NUDT8, DLG1, KDELR1, GBE1, PPIB, SINHCAF, PSME1, TMSB4X, GALNT14, ELMO1, CD37, GAB2, EDEM1, SCML2, MARK3, CHMP5, USP15, RAB27B, AGFG1, ATR, PLAC8, DPYSL2, CDK8, ATXN7, TRAPPC9, ELP4, E2F3, HIGD2A, RB1CC1, LAP3, IKZF3, PTPRD, TMSB10, MAPK8, MRPL33, PSMD8, YWHAH, VDAC3, MPC2, ICAM3, ABR, MTREX, GAPT, SLMAP, ATP6V0E1, BIRC6, SMAD2, LCLAT1, SRSF9, MYB, MS4A1, PDLIM1, ERP29, LAIR1, ZMYND8, UQCR11, TESC, RAB5IF, CCDC88A, SLBP, SCARB1, CMSS1, CTSH, RIN3, HSPA1A, CALM2, PHF21A, AKAP13, LMO2, PIK3CD, IGF2R, RETREG1, PPP6R3, KLF12, IFI6, GPR176, PKD2, KRTCAP2, GPR174, PPP1R12A, STK38, ZNF254, TMCC1, ITGAL, SPAG9, DIP2B, AHR, PFN1, PSMC5, USP25, PRELID1, TCF7L2, TPD52, NDUFB1, HMBOX1, RGS19, SLAIN1, ZNF704, PCLAF, HLA-DMA, H1-3, DGKH, DYM, PSMA2, COTL1, IPO11, UCP2, ANGPT1, ZYX, TNK2, POLR1A, PSPC1, BRAF, TMED9, PLCB1, GALNT7, SH3BP5, COX6A1, RPS27L, CRYBG3, KLRB1, IFI30, EXOC4, CDK13, RERE, KCNQ5, SH3RF1, UTRN, WASHC4, LEMD3, GLS, AIF1, TYROBP, CIITA, TRMT112, SRSF7, PHF14, PPP1CA, PSD3, ATP11B, PCDH9, PMM2, RB1, IGF1R, ZRANB3, FTO, AMBRA1, TAF10, PARG, LPP, FBXO11, CTSD, ANXA2, HIVEP3, SSBP3, BBLN, PELI2, HNRNPF, VAMP8, RANBP1, RAPGEF2, WDR1, FHIT, AURKB, COX5A, EIF2AK3, BRK1, ARID1B, SELENOK, NEGR1, RUNX1, SNX2, LGALS9, HPS4, APP, UBE2C, PUM3, GPX4, RBMS3, TAF4B, ZMYM2, MKLN1, CLSPN, ANKIB1, NCK2, VSIR, DIAPH2, PCNX1, EPS15, DSTN, RBM6, S100A6, SLC25A5, KLF7, MBNL2, STRN3, ATP5MF, POLA1, FOXJ3, CD53, WDR36, MON2, MBNL3, FAM89B, GNB2, LCP1, TBC1D14, DPYD, RPL30, PGLS, ST3GAL3, PIK3AP1, S100A4, H2AC11, CEP170, ERC1, FAM13A, PET100, MFSD6, NARS2, BLOC1S1, NRIP1, TRPM2, CRIM1, ULK4, MAN1A1, ZDHHC17, METTL15, FARS2, FLI1, SNX3, TXN, CD2, SBF2, TUBA1B, WDR59, BST2, SIL1, FOXO1, SAMD4A, DLG2, SPIDR, SYT1, COMMD10, H3C2, HELZ, FTH1, LYRM4, BCL11A, VEZT, CALM3, ARHGEF6, GNG5, NSMCE2, AOPEP, SMARCA4, COG5, GSTK1, H2AZ1, ABHD17B, BANF1, GABARAP, AKT3, EBF1, ZFR, MYLK, PCNA, ENO1, DYRK1A, CASD1, TMEM14C, NAGK, PHLPP1, LCORL, NAA25, PITPNB, ATP8B4, PDE4B, MAP2K5, UBB, ZNF407, NOTCH2, POMP, XAF1, TBC1D32, ARAP2, PLEK, ATP5F1E, CLNK, MEF2A, UBE2S, NUDT1, PTPN11, RAD54L2, SELL, NDUFS8, IFI44L, USP3, MRPS6, NEDD8, AKR7A2, BANK1, CTBP2, USP6NL, CALM1, DIS3L2, TFDP2, SIDT1, ZBTB20, MME, SIK3, LRMDA, TMEM258, SOS1, FAM3C, MPPED2, MRPL57, OGA, MAP2K2, ALDH5A1, SSH2, ERG, RAC1, LRCH1, SETD2, INVS, ARL6IP4, FBXL4, TMEM131L, MICOS10, KLF2, LAMTOR1, WDR83OS, GPSM3, ARID5B, MTHFD1L, ANXA5, FKBP1A, SMG7, ENOX2, TBC1D22A, CKLF, LYZ, SEM1, SMURF1, ARHGEF7, CHD9, ZNF609, WWOX, PUM1, TES, ABL1, PRMT3, MLXIP, PNPLA7, TPM3, CDC73, EIF1, ETFB, ATP8B1, OAZ1, NUP153, CLEC4A, HIF1A, BCKDHB, RSRP1, LIME1, ARPC1B, TCF4, HIVEP2, REV3L, LRPPRC, LCN6, SERPINB6, ZHX2, ANKRD11, MSRA, ME3, MARCHF3, TK1, FAF1, BAZ2B, VWA8, HSP90AA1, ITPR2, H1-2, RICTOR, TMEM245, SEC61G, HLA-DRB5, SYNE3, EIF4G3, NFX1, RPL22L1, ELK3, MYL12B, SNRPB, TRPM7, CUX1, RBIS, RBX1, DEK, HBB, RAD51AP1, MCM7, GLCCI1, CELF1, CD22, ATP8A1, MBTD1, CYFIP2, SRBD1, BRI3, KPNA3, H1-5, NR3C1, CUL5, EPB41, TRIB2, RPL12, WDPCP, NAV1, SAT1, ADGRA3, GLIPR2, H3-3B, NOP10, ZNF827, CEP85L, TTC7A, TTC17, FBXW7, CTSW, ARHGDIA, TYMP, FKBP8, COX7A2, PDE4D, ARB2A, ACTR3, CD9, MYO1F, ATP10A, ATRN, RNGTT, MRPS34, RAN, FRMD4B, PIAS2, IGFBP7, AHNAK, AUTS2, ABI1, PRDX2, SPRED1, HS3ST3B1, CDKAL1, PPP3CC, SOX5, TENT2, HSH2D, SERF2, HCST, NIPBL, CCNY, FILIP1L, SLC25A26, CHD1, COX5B, HLA-DPB1, ACAP1, MARCHF8, SLC4A7, HERPUD1, GFOD1, UHRF2, SMG6, FAU, SPTBN1, ANKRD28, RAD51B, DTYMK, USP24, ITGB2, WDR70, OST4, DENND6A, GNG7, EVI2B, FYB1, RRM2, RHOA, ATP5MK, TCF3, CTSZ, R3HDM1, FOXO3, PKM, SLC39A10, PPIA, ZEB2, VASP, VPS54, SPATS2L, ZFAND3, PRR13, GABARAPL2, FUT8, NCOA2, AEBP1, FXYD5, EXOC6, TAF3, NPC2, HOXA10, IRF8, DYNLL1, DACH1, SSR2, ITPR1, DDX10, CERS6, H3C4, GSTO1, ATP5PF, NDUFA3, AKAP12, TIMP1, MT-ND6, TASP1, NLK, QTMAN, BDP1, CKS1B, ATP1B3, EDF1, CDK17, SEPHS2, STAT1, MS4A6A, USP9X, RHOG, TNRC6C, CNOT6L, RBM47, VTI1A, SEC63, PSAP, GLIPR1, RPL28, HBS1L, CPVL, ANAPC11, CYTH3, HSPA8, FLNA, LRRC8D, HOXA3, FIBP, CD79A, PHACTR1, PYCARD, S100A8, PRDX5, MGST3, MPP1, PITPNM2, NKG7, TAGLN2, DYNLT1, CLASP1, PPFIBP1, DDX21, DENND4C, URI1, ZSWIM6, CDK6, UBE2A, VPS28, FNDC3A, MICAL3, ATOSA, GCHFR, RNFT2, UTY, TOP2B, SCAI, HSP90B1, UBR3, VPS13B, BICD1, ARHGAP32, PDE7A, GRAMD1B, RFX3, LIMD2, LEF1, FYN, PXK, PARP9, CAMK1D, FTL, H4C3, CD52, JAML, AHCTF1, BRWD1, FOXN3, BMP2K, KCTD12, ARPC3, STMN1, CHD6, SLFN5, GSN, ANKRD17, MLLT10, SRGN, ETNK1, NDUFA13, RPL36AL, TNPO3, SCAF8, P2RY8, RCSD1, DDIT4, ST8SIA4, ATP6V1F, LYL1, CDKN2D, PPP2R2A, AFF3, PTK2B, TUBB4B, FNIP1, BACH2, CHMP2A, GPHN, SRP14, BCAT1, MANF, OLA1, CFL1, WRN, INO80, GTF2F2, UBE3C, EHMT1, LRBA, COX7B, ERO1B, ASXL1, HLA-A, OSTF1, TBCK, PAWR, ATP11C, DDAH2, CPSF6, PICALM, RBM26, UBE2G2, ALYREF, PDSS2, CD96, EPM2A, ALDH2, DNTT, ARL15, ZNF439, ATP5F1D, RPL41, SLC35D4, THADA, MGMT, FBXL17, IPMK, AGPS, SUPT3H, UBR5, RPL23, RABGAP1, FBXW11, KDM6A, PSMB3, MYO5C, ZNF804A, PRDM2, GMDS, ZNF608, CRIP1, ATG3, SLC35D1, PUM2, AP2S1, GNAI1, UBR1, CNOT1, SRP9, L3MBTL4, MYCBP2, ATP5MG, CLEC16A, H2AX, KANSL1L, MNDA, LRRC28, MYL12A, ACTB, PSMA7, MYDGF, FAM111B, DMTF1, PAX5, SUCNR1, FOXP1, TPI1, H1-4, CYBA, HLA-E, ARHGAP35, PDS5B, CST3, PKN2, EMP3, MYC, MICU2, PLEKHO1, MT-ND2, RFX7, FCGRT, HLA-B, UBE2M, FAM135A, DGKD, EIF4A1, CTSS, FEN1, MYO1E, ZNHIT1, PTMS, JMJD1C, ZNF148, S100A10, NAA15, TRAPPC8, IRF7, G3BP1, RPS9, COX17, TXNIP, ACACA, SPIB, PUS7, ZFP36L1, CAMKMT, TMEM106C, RBM33, VPS13A, POLD4, ATP6V1G1, LRIG1, DHFR, TMEM117, ATP5IF1, TNIK, PITPNC1, STT3B, SNRNP25, PSMB1, UGT3A2, STK39, PDS5A, RPL39, CD44, BCR, CSNK2B, CASK, ZNF124, SAMHD1, PTBP2, MBNL1, TAPT1, CCSER1, ATM, AUH, ADK, PCBP1, IRF1, ATXN2, MT2A, SNX29, KLHL24, NDUFAF2, H2AJ, CHST15, RIC1, SH3BGRL3, BCL2, SSBP2, OSBPL1A, CUL3, KDM1B, LRRC8B, MCTP2, FNBP4, IRF9, CSTB, HOXA9, ITM2B, STAG1, TASOR2, MNAT1, IER2, TALDO1, PAXBP1, C1orf162, CSPP1, MAP7, PLCL2, BAX, FGL2, CHCHD2, RSRC1, SMYD3, VIM, CSTPP1, WDR43, NUMB, NLRC5, RSF1, RPS17, TMEM59, H2AC16, GNAS, TRAK1, IRAG2, AP1S2, MED13, KMT2C, EFR3A, COMMD6, SKP1, WAS, SELENOW, BCAS3, CYBB, IDH2, RABGAP1L, RFTN1, IRF2BP2, RPL31, JCHAIN, GAPDH, CDR2, NOL10, GRN, KAT6A, USP34, PSME2, UBE2G1, ARIH1, AHCYL2, MAML3, IGF2BP2, RPL8, ST3GAL1, RABEP1, GNG2, ATP6V0B, TRH, ACTG1, COPE, UBASH3B, TBC1D1, ERGIC1, H1-10, NDUFA1, PFDN5, DBI, UQCR10, DAPP1, ATP6V0C, CSK, HLA-DRB1, TNRC6B, SUB1, IKZF2, RGS10, HMGN2, PHIP, STRBP, PIK3CA, SIVA1, RPRD1A, ABTB3, GLG1, EPSTI1, LGALS1, PPM1L, HSBP1, RAPGEF6, RPL10, SLC35E3, STK33, ACBD6, TRIM44, SCMH1, HECTD1, PLP2, PSMB8, UXS1, AMZ1, PLD4, CARHSP1, RNF169, JUNB, CD63, TMEM131, MDM4, ARL6IP5, CKS2, CMTM7, NDUFC2, ARID2, KPNA1, PLAAT4, UBE2E2, HACD4, HLA-C, LSM4, ACY3, TRIR, VSIG10, KIAA1328, TCF12, ANKRD10, CHST11, SLC23A2, ID2, BTBD7, ARHGAP10, CBLB, ARF6, JUND, CALR, DHX36, LGALS2, TAOK1, H2AC20, GALNT2, SMAP1, KMT2E, HSPA5, TRPS1, SUMO2, TLE4, CLIC1, PAG1, PIN1, IFITM2, GABPB1, YBX3, CENPX, BPTF, INPP4B, TMCO1, ARPP21, POLR2L, MTF2, ZNF644, LTB, FAM241A, CNN2, SH3TC1, RER1, RPA3, SERINC5, HLA-DQA1, DRAP1, HBA2, TTC27, RUNX3, LST1, ZNF638, TRAF3IP3, S100A11, COXFA4, ZFP36L2, IFT25, NEK7, EHBP1, GNAI2, FCER1G, RAP1GDS1, UBC, ARID4B, CAPG, EEFSEC, ZNF292, CALCOCO2, COPZ1, NBAS, GAB1, RAC2, DDT, RAB3GAP1, NT5C2, EEF1D, EFHD2, TUBA1A, ARHGAP15, ARLN, CWC27, MRPL1, SEC61B, SMIM24, ATP5MC3, SAP18, NGLY1, HDAC8, TSPAN14, FAM120A, BBX, ADAM28, COX8A, VAV3, SMARCAD1, SMG1, RPTOR, CDK2AP2, CNOT2, VPS29, NRF1, NBEA, SCFD2
Column: 41591_2025_3623_MOESM3_ESM.xlsx-Supplementary_Table4-Unnamed_78

Paper: PMC12176642 (part 4 of 10)
